Paper: PMC6756372
Source: Rummagene, which extracts columns of genes from supplementary tables. Genes are given as human symbols even where the study used another organism, and not in the table's order.

Column: ott-12-7663.nxml--GENE
Caption: quantitative real-time PCR as previously described.22 The sequences of the primers are listed in **Table 1**  Real-time PCR PrimersNotch1Notch2HES1HEY1HEY2ALDH1SOX2OCT4SLUGGAPDHACTB
Genes (9): ACTB, ALDH1A1, GAPDH, HES1, HEY1, HEY2, POU5F1, SNAI2, SOX2
